Source: Rummagene, which extracts columns of genes from supplementary tables. Genes are given as human symbols even where the study used another organism, and not in the table's order.

Genes (55): ANP32B, APP, ARL6IP1, ATL3, B2M, C11orf58, CALD1, CD63, COX6C, COX7A2, CST3, CTSK, FTH1, H2AZ1, HNRNPC, HSP90AA1, KIF5B, KLHDC2, LAPTM4A, LGR5, MRPL51, MT-CO1, MT-CO2, MT-CYB, MT-ND3, MT-ND4L, MT-ND5, MT-ND6, NEMF, NRN1, PLOD2, PRSS23, RPL24, RPL39L, RPL7A, RPS17, RPS3, RPS9, RTCA, SAP18, SEC61G, SLC31A1, SSBP1, TAF13, TIMM23, TMEM205, TMEM59, TOR1AIP2, TRMT112, TXNIP, UBA52, UBALD2, UBL5, UFM1, YBX3
Column: 41598_2021_99292_MOESM1_ESM.xls-B_vs_A_1_5F_0_5P_97_F_P_Average-genesymbol
Caption: captured α-SMA-negative SSc fibroblasts. Twenty one transcripts were downregulated and 76 upregulated (Supplementary Data **S1**)  Supplementary Information 1

Paper: PMC8516909
